Paper: PMC8845258
Gene lists read by software from the paper's tables and supplementary files (Rummagene). Names were converted to human gene symbols, whatever the organism studied; row order is not kept.

Column: 13104_2022_Article_5948.nxml--Methods; 13104_2022_Article_5948.nxml--Unnamed_4; 13104_2022_Article_5948.nxml--Comparative_ΔC; 13104_2022_Article_5948.nxml--Unnamed_10; 13104_2022_Article_5948.nxml--Unnamed_13; and 1 more
Caption: stability was performed by using four different mathematical procedures: geNorm (qBase + , Biogazelle) [2**1**]  The rank of candidate reference gene stability for monocultured OCCM-30 or SV-PDL, direct cell–cell culture, co-cultured OCCM-30 cells and co-cultured SV-PDL cells, overall ranks were calculated by the four algorithms application (geNorm, NormFinder, comparative ΔCq and BestKeeper, respectively)PPIBYWHAZGAPDHTBPRPL22β-actinRPLUBCPOLR2AGUSBRPLP0EEF1A1TUBB
Genes (11): EEF1A1, GAPDH, GUSB, POLR2A, PPIB, RPL22, RPLP0, TBP, TUBB, UBC, YWHAZ

Column: 13104_2022_5948_MOESM2_ESM.docx-1-Direct_cell-cell_contact_cultured_of_OCCM-30_and_SV-PDL; 13104_2022_5948_MOESM2_ESM.docx-2-Co-cultured_OCCM-30_control_and_with_3_indicated_time
Caption: Additional file 2. Input/output data for algorithms
Genes (5): GUSB, POLR2A, PPIB, RPL22, RPLP0
